Source: Rummagene, which extracts columns of genes from supplementary tables. Genes are given as human symbols even where the study used another organism, and not in the table's order.

Genes (8): CCR7 CD28 CD4 CD8A FAS IL7R NCAM1 PTPRC
Column: fimmu-16-1642609.nxml-Table_1-Markers

Paper: PMC12443750
